Source: Rummagene, which extracts columns of genes from supplementary tables. Genes are given as human symbols even where the study used another organism, and not in the table's order.

Genes (10): AQP8, TRPM7, AQP1, NLRP3, AQP7, AQP3, KCNK12, TRPM6, KCNK6, KCNK5
Column: animals-15-01751.nxml-Table_2-Primer_1

Paper: PMC12189249
